Paper: PMC7384259
Gene lists read by software from the paper's tables and supplementary files (Rummagene). Names were converted to human gene symbols, whatever the organism studied; row order is not kept.

Column: v1.xml-Table_1-ARID3A_induced_genes
Genes (364): TH, SPOCK2, MYPN, ALOX15, MAMDC2, EPDR1, PDE1C, CKMT1A, ARID5B, INPP5D, NUPR1, CAPN8, EYA1, TMEM45A, RARB, TMEM64, LBH, PRR16, DLL1, PNMA2, FAT3, HEPH, P3H2, RPP25, SARDH, RCOR2, TUBA4A, VSIG10L, FLI1, RSAD2, ASS1, PDCD1, TMEM63C, AIFM3, CCDC80, PTHLH, FZD4, ANKDD1A, LMCD1, MFNG, HMCN1, ETHE1, CAMK1D, TRHDE, THBS3, TPM1, TGM4, S100A4, KCNMA1, UNC13A, ANK1, BSN, SPTBN4, OGDHL, FLRT2, FABP5, IGDCC3, TNFSF15, ITGB6, TBC1D30, CHRM4, PRSS23, ARMCX4, RGMA, TMEM121B, LIPA, SPOCK1, SPTBN5, SEZ6L2, ACSS1, AVIL, ATOH8, COL17A1, WIPF3, NHSL2, IGFBP3, SH3BGRL, SLC23A3, SLC16A12, XYLT1, NRXN3, GSN, DTNA, DEPDC7, GASK1B, SFMBT2, NDRG4, TMEM145, OASL, CYP26B1, KCND1, MGP, MAPT, MYCN, IFIT2, TMEM240, NOX5, CEMIP2, IGSF9B, PSG5, CLSTN2, PDE1A, ABI3BP, LGALS7B, COL4A1, PRRT4, OSR2, ACOXL, ATF3, ONECUT3, INHBA, WNT6, SCN9A, P2RX5, NEBL, STMN3, SCAMP5, OAS2, CACNG4, C2CD4C, TIMP3, RTN4RL1, APLN, SCG2, TMEM130, NCF2, KRT17, TRIB1, IGF1R, AP3B2, LARGE1, UNC5A, TNNC1, NDN, POF1B, EPHB6, SEMA5A, EML6, SLC49A3, LYPD3, PHF21B, INHBE, HIF3A, TMEM158, CCDC85A, TMC5, GFRA1, SNTB1, CORO6, WNT5B, APOE, CRIP1, EFHD1, RASSF2, BCL11A, COXFA4L2, IL1RAP, COL4A6, GDF15, HRK, TP53I11, APCDD1L, BTG2, CLU, ST6GALNAC1, SULF2, ZG16B, PPARGC1B, AQP3, CAVIN2, PPFIBP2, RHBDL1, TRPV3, GARIN2, RORC, GYPC, ITGBL1, ACKR3, ELFN1, NTRK2, LIMS2, BNIPL, TNS4, DNAJC22, CPNE4, TIAM2, ARID3A, CNKSR3, ENOX1, CDC42EP5, PRODH, NALF2, CSF1R, LHX6, PRSS2, SPARC, KCNC3, FIBCD1, SHC3, ACHE, TNFSF18, NECTIN1, SERPINF2, ARMCX3, PPP2R2C, ST3GAL1, UST, SLIT3, ACE, EHD2, CPAMD8, SNAI2, RYR2, ZCCHC18, CD22, SAMD14, ADSS1, DPP4, AR, SLC47A2, NES, PAPPA, MAP1LC3C, GPR17, SYT5, FGF11, CCND2, ANKRD24, BGN, SYT17, VXN, BCAN, FXYD1, PIK3AP1, HDAC5, STK26, SYT1, RNF175, ST6GALNAC5, GRB10, AOPEP, HECW1, ASIC2, MCF2L, EPSTI1, ZNF469, VGF, TNFRSF21, MUC16, NOG, OAS1, TCAF2, MMP2, TNIK, LURAP1, KCNAB3, KALRN, ZNF711, ADRA1B, GPC4, TMEM225B, HSD11B1, SHOC1, CDK5R2, ANTXR1, PLIN5, FBLL1, FAM178B, CKMT1B, BCAS1, ASAP3, PLLP, TMT1A, ELAVL2, EFEMP1, HES7, CALHM3, ABAT, TBC1D4, ADAM22, PSG8, ZFYVE28, ADAMTS17, SCARA3, GSTO2, FMNL2, VCAN, CPLX1, BTBD19, TGFBI, AOC1, SKIDA1, MN1, SCNN1G, NTN1, NEURL1, KRTAP2-3, FGFR3, FZD8, CELSR3, ARHGEF19, LRRC17, COXFA4L3, KIAA1549L, IFITM1, CCN2, DENND2A, DYSF, C5AR1, SH2B2, MT1E, PLCE1, COL5A1, COL4A5, FLRT3, PEG10, ZNF365, STAC, TRPV4, WTIP, FGF13, STXBP6, ALPG, DOK3, SCN8A, GUCY1A1, STAC3, TNS1, CACNA2D4, FSCN1, CD180, SNAP25, ALPP, DMPK, KCNH7, SH3RF3, NOS3, NCR3LG1, PTCH1, CCL5, FBN1, AGAP2, GLI2, SLC25A53, TENM1, PTGER4, GDNF, ANKRD13B, ADPRHL1, VIM, SYBU, FILIP1L, MEIS3, STEAP4, MAPK8IP2, IFIT1, LHX9, IL7R, HCAR1, CGA, TRPC4, RUNDC3A, PRSS1, FBXO27

Column: v1.xml-Table_1-ARID3B_induced_genes
Genes (413): ADPRHL1, MAB21L4, CKMT1A, PLXNA2, TIAM2, S100A4, PTCH1, PDCD1, FGF13, TMEM121B, KIAA1549L, GOLGA7B, PPP2R2C, EPSTI1, EYA1, TRPV3, RNF175, APLP1, KCNK3, CACNA2D4, SYNE3, GARIN2, VAV2, FGF11, PLCE1, CGA, IL7R, RARB, BICDL1, MUC16, SPNS2, TNFRSF21, STMN3, ANKRD24, NRXN3, IFITM1, P2RX5, MMP2, PDZD7, SERPINF2, LURAP1, CLSTN2, ASIC3, CDC42EP5, CRB2, GDNF, ATF3, C1QTNF6, CYP2S1, MYD88, TGM4, SCNN1G, RPP25, AOC1, TP53I11, F12, GDF15, RCOR2, MAPT, CD22, GFRA1, DPF3, SERPINE1, LMCD1, COL4A5, SCN2B, MYCN, TRHDE, CACNG4, TRIM29, HCAR1, COL5A1, PDE1A, CPNE4, NDRG1, ADAMTS2, KPNA7, SYT17, EML6, OAS2, LBH, GPR17, AGAP2, TMEM45A, KRT17, KCNMA1, HDAC5, DUSP5, SPTBN4, ACE, ACKR3, TNFSF15, GLI2, HEPH, CPLX1, AR, MT1E, PHF21B, BSN, DOK3, DTNA, CALHM3, PNMA2, CCR10, RYR2, ENDOD1, IL6R, HIF3A, CACNA1H, GYPC, RRAD, HRK, PTPRB, INHBE, TBC1D30, ANK1, DYSF, ARID3A, APCDD1L, GSDMA, SLC23A3, PRRT4, TRAF1, TIMP3, NEBL, ADSS1, PYGL, TMC5, HTR1D, MN1, SPARC, KALRN, PRR16, CALHM1, VSIG10L, ALOX15, DHH, ASAP3, CDH16, NCR3LG1, PITPNM3, NGFR, ACHE, FSCN1, LYPD3, MCF2L, AVIL, RASSF2, OGDHL, SNTB1, FZD8, TPM1, BEX5, GGT5, SEZ6L2, RORC, KRTAP2-3, TMEM225B, EBI3, FXYD1, SYBU, VIM, PTGER4, SCARA3, GSTO2, CLU, TH, ABAT, SH3PXD2B, HSD11B2, GPC4, ALPP, CNTNAP1, BTBD19, HMOX1, SYT5, SEMA5A, BCAN, CCL5, NOS3, SULF2, FLI1, IGF1R, IGDCC3, AOPEP, DIRAS1, GSN, KCND1, SNAI2, VXN, TNS1, APOE, XYLT1, DNAJC22, CAMK1D, KCNC3, ASIC2, CDHR5, COL4A6, ITGBL1, CSF1R, CDSN, ZNF469, TGFBI, CCN2, NOX5, COL4A1, ECSIT, PTHLH, RTN4RL1, CEMIP2, SLAIN1, CHRM4, TMEM145, PEG10, WNT5B, SBSN, SLC49A3, ZNF488, PLLP, ACOXL, NCF2, OSR2, THBS3, TRPC4, TMEM240, MAMDC2, BEGAIN, ASS1, WIPF3, SPOCK1, SCG2, FABP5, ZG16B, ASPHD1, IGFBP3, ATG9B, TNC, LIPA, TMEM255B, OASL, CPAMD8, NTN1, CYFIP1, MGP, FAM178B, ESPN, SFMBT2, EPDR1, COL17A1, SFN, CYP27B1, SHC3, ZDHHC9, SLC47A2, CCND2, CNKSR3, SYNPO2L, PAPPA, NHSL2, NTRK2, BCL11A, CDK5R2, ENOX1, MFNG, ARHGAP44, BNIPL, WNT6, SLIT3, FLRT2, SCAMP5, NDN, DENND2A, FIBCD1, GUCY1A1, TNS4, RENBP, APLN, JAG1, ZFYVE28, NECTIN1, ZCCHC18, ELAVL2, SPHK1, RUNDC3A, INPP5D, FAT3, HECW1, CHST4, ST3GAL1, EDN2, RAMP1, EHD2, IFI27, RASSF4, ARMCX4, PRCD, TUBA4A, G0S2, SARDH, DEPDC7, TIMP4, CD79A, DMPK, ELF4, MYO7B, UST, ETHE1, BGN, UNC5A, CELSR3, SHISA9, ARID3B, FZD4, NEURL1, CEL, KCNH7, ATP1A3, TCAF2, TNNC1, PPFIBP2, ANKRD13B, DNM1, TMEM130, SACK1A, CSF2RB, KCNAB3, ACSS1, FGFR1, OAS1, VGF, MAPK8IP2, PRPS1, SCN8A, ALPG, SLC25A53, CCR1, TRIB1, LTBP2, EDA, COL7A1, EPHB6, NUPR1, SH3RF3, FBLL1, PRSS23, WTIP, GRAMD2A, LHX6, RGMA, PRSS1, LIMS2, LARGE1, PPARGC1B, ACTL8, LMF1, ELFN1, HSPA2, NALF2, TNIK, ITPRIPL1, FBN1, STAC, SPOCK2, TAGLN3, ADAMTS17, SLC12A8, NDRG4, GRB10, MEIS3, MAP1LC3C, WNT4, SYT7, STAC3, ST6GALNAC5, PARVG, UNC13A, TMEM158, COXFA4L3, AQP1, NES, PRSS2, DOCK2, CKMT1B, DLL1, VCAN, LY6D, LRRC17, TAS1R3, SAMD14, TRPV4, NOG, CORO6, ABI3BP, ONECUT3, AIFM3, C2CD4C, IGSF9B, LGALS7B, AQP3, CAPN8, STXBP6, SBK2, PIK3AP1, COL4A2, HSD11B1, CAVIN2, ARHGEF19, ARTN, ADRA1B, SPTBN5, FBXO27, TMEM63C

Column: v1.xml-Table_1-ARID3A_B_induced_genes
Genes (442): ECSIT, CCR10, RARB, ANK1, ACHE, SHC3, GLA, SFN, GOLGA7B, OSR2, TAGLN3, HCN2, RENBP, AIFM3, ARHGEF19, STAC3, LRMDA, RTN2, PRODH, NNMT, GSDMA, NCF2, SERPINE1, ST6GALNAC1, ARID3A, NRARP, CDC42EP5, ITGBL1, DIRAS1, PDZD7, HES7, RGMA, PAPPA, ABAT, CAVIN2, DMPK, ADAMTS17, ARMCX6, SLC25A53, CEL, ANGPT4, AOPEP, ACE, COL4A5, TWIST1, LDAF1, GARIN2, ZFYVE28, TIMP3, ACTA2, ASS1, SCAMP5, FGF13, TMEM158, SH2B2, GRB10, HSPA2, PNPLA7, BEGAIN, CNKSR3, EFNA2, GSN, MAPK8IP2, KRT17, G0S2, APOE, NES, DOK3, EYA1, TM4SF19, TMEM63C, LYPD1, TMEM240, CALHM3, OASL, SCARA3, SLC67A1, TMEM253, EPHB6, APLP1, B3GNT3, ABI3BP, MAPT, WIPF3, CAPN8, FAT3, CAMK1D, TMEM45A, TUBA4A, GDF15, ASIC2, C1orf226, EHD2, LHB, HSD11B1, TH, CD22, PRSS1, NAT16, COL4A2, SH3PXD2B, CAMK2N2, NOG, NDRG1, ANKRD13B, ZDHHC9, SKIDA1, ITGB5, FSCN1, PLIN5, ZG16B, BNIPL, AR, SARDH, ACOXL, AP3B2, TP53I11, IFITM2, VSIG10L, SPTBN4, TMEM145, LYPD3, PPARGC1B, MMP2, VAV2, NRXN3, CCND2, KCNC3, P2RX2, ADRA1B, F12, ACOX2, IL6R, KRTAP2-3, KCNAB3, RPP25, ADM5, CHST4, CYP1A1, TRPC4, SPTBN5, ANO2, MYCN, KCNH7, MUC16, LHX6, PTCH1, ADM, COL17A1, LTBP4, IGF1R, ADSS1, EDA, NGF, SLC7A7, HECW1, TMEM225B, CELSR3, THBS3, COL4A6, ARTN, DENND2A, SPHK1, SPR, SCNN1G, GCHFR, KALRN, SFMBT2, CHRM4, CKMT1B, KIRREL3, CRIP1, MN1, TMEM190, EFHD1, CCL5, SCG2, LTBP3, RAP1GAP, TGM4, CDK5R2, HDAC5, TBC1D30, STAC, NXPH4, TMT1A, PKD1L2, SH3RF3, FBN1, CPLX1, HSD11B2, STAB1, NEURL1, KIAA1549L, MCF2L, HSF4, ENOX1, IGSF9B, CYP27B1, TMEM255B, PPFIBP2, TNNC1, GFAP, DHH, PLXNA2, KCND1, LRP1, ATG9B, AQP3, MFNG, HCAR1, COL7A1, ASPHD1, TNC, FIBCD1, FXYD1, BICDL1, DTNA, SSC5D, NDN, PLLP, KPNA7, HRK, ST3GAL1, SLC47A2, CHGA, SACK1A, GSTO2, MEF2B, NUPR1, NALF2, TMEM198, LRG1, CYFIP1, MEIS3, CALY, CYP2S1, PDCD1, ARID3B, ATF3, PRRT4, S100A4, C5AR1, SLC12A8, RUNDC3A, CHADL, GDNF, CPT1B, MYD88, FAM110D, NPM2, ADPRHL1, CSF1R, GPR17, PTGER4, CPAMD8, TNFRSF21, MT1E, LRRC26, ZCCHC18, AVIL, ACSS1, FOXS1, TNIK, ALPG, PDLIM1, WNT6, SERPINF2, CORO6, MGP, METRNL, XYLT1, SAMD14, ATP1A3, MANEAL, TMEM130, ANKRD24, KLHDC7B, AGAP2, FGF11, CLSTN2, TRIB1, TCAF2, CCDC159, GFRA1, ATP2A1, DLL1, FAM178B, SPARC, IGSF1, VGF, TMEM121B, ADAMTS15, IGDCC3, DDIT4, SYT17, CPNE4, INPP5D, NECTIN1, CCN2, ENO3, EBI3, COXFA4L3, ADAMTS10, CACNG4, TMT1B, KCNMA1, P2RX5, PHF21B, RNF175, MAG, COL4A1, ZNF469, MAP1LC3C, SOX12, PCBP3, SPOCK2, LBH, SPNS2, NHSL2, FARP1, COL5A1, SLC23A3, AHNAK2, TGFBI, PRSS23, DPF3, BEX5, PITPNM3, ATOH8, SAG, TIMP4, BCL11A, SCN8A, GPC4, SH2D3C, DYSF, C2CD4C, TPM1, KRT13, ARMCX4, BSN, SDSL, SLIT3, WTIP, FBXO27, DOCK2, STMN3, UCN, STXBP6, SEMA7A, LIMS2, NOS3, CACNA2D4, GRIN1, FZD4, SEZ6L2, APCDD1L, TMC5, PARVG, SPOCK1, CYP26B1, LMF1, VIM, RASSF2, NDRG4, RCOR2, ELFN1, GYPC, RAMP1, FBXL16, ETHE1, LGALS7B, UST, RHBDL1, C1QTNF6, FZD8, BTG2, SYT5, TRPV4, LMCD1, NXPH3, INHBE, QTRT1, HIF3A, ELF4, CKMT1A, SYBU, FLI1, CLU, TNS1, FGFR3, DGCR6, ONECUT3, UNC13A, RTN4RL1, RORC, CNTNAP1, FABP5, PPP2R2C, NOX5, TUBB3, ACKR3, PTPRH, ASAP3, AOC1, LARGE1, BCAS1, P3H2, TRPV3, NTN1, SLC29A3, WNT5B, ALOX15, RYR2, LOXL1, SLC49A3, PRR16, DNM1, HMOX1, KREMEN2, FLRT2, IGFBP3, EPDR1, COXFA4L2, CGA, BCAN, LURAP1, PNMA2, MSI1, OGDHL, ANKRD2, CSDC2, BGN, DNAJC22, IFITM1, GLI2, BTBD19, PRPS1, RNF113A, ALPP, TMIGD2

Column: v1.xml-Table_2-ARID3A_only
Genes (9): TNFSF18, FLRT3, SNAP25, SLC16A12, CD180, TENM1, CCDC85A, PSG8, ARID5B

Column: v1.xml-Table_2-ARID3B_only
Genes (22): SYNPO2L, PRCD, ADAMTS2, GGT5, CDH16, TRIM29, SBSN, SBK2, CD79A, CDHR5, MYO7B, RASSF4, CCR1, NGFR, CSF2RB, ESPN, AQP1, RRAD, ACTL8, SCN2B, CDSN, KCNK3

Column: v1.xml-Table_2-ARID3A_B_only
Genes (12): TMIGD2, SAG, P2RX2, FOXS1, NAT16, CHADL, CYP1A1, CALY, ACOX2, TM4SF19, LHB, CHGA

Column: v1.xml-Table_3-Gene
Genes (12): ARID3B, WNT5B, TIMP3, MYC, ARID3A, TWIST1, NES, MYCN, TP53, GLI2, SNAI2, MMP2

Column: v1.xml-Table_6-NCBI_Gene_Symbol
Genes (17): RIPK1, ARID3A, TNFRSF1B, SNAI2, TP53, ARID3B, TNFSF10, MYCN, GAPDH, MMP2, TIMP3, GLI2, WNT5B, NES, TWIST1, MYC, TNF
